Paper: PMC10911704 (part 1 of 2)
Source: Rummagene, which extracts columns of genes from supplementary tables. Genes are given as human symbols even where the study used another organism, and not in the table's order.

Column: mct-23-0351_supplementary_table_s1_suppst1.xlsx-MCF7_24hOP1250E2vs24hE2_DE-locusName
Genes (2033): RAB20 ELF3 CCDC186 SACS FANK1 ZNF823 C2orf69 BCAS3 CLMN RNF26 NUP93 CACNB1 ERN1 AMOTL1 NEMP1 METTL8 TRIQK PTPN14 MCL1 ARID4B PODXL2 RAD18 DOK1 EYA2 ID3 FTO AFG2A TBC1D31 HEXA WWTR1 FKBP4 KHK CAD AURKA FAM216A MOCOS ESPL1 SPPL3 USP31 METRNL RPL37 KRT7 RAB31 MUC5B PBX1 HELZ2 RAB26 BARD1 ANKRD50 BEGAIN TAX1BP1 SGMS1 ACOX1 BOP1 PRKCD SNX29 UBXN11 B4GALNT3 FLNB TANC2 RAD54L CTNNA3 MYBL1 ITGB7 RAPH1 MCM10 LRFN4 TMED8 RNF225 TUBB6 MVK EXO1 AP1B1 DPYD RPL3L XBP1 RNF32 PRC1 SCG5 TREX2 GTF2I CEP57L1 PLPP3 RNF13 GAREM1 RPS19 E2F4 ITGB5 ARHGEF38 TNFRSF12A SH2D3A ETV7 HSPE1-MOB4 MAPT MT-ND6 DHTKD1 VARS1 CREBRF MVB12B ARHGEF37 DDX21 STC2 TNRC6B ATAD2 MDN1 STK38 YPEL5 REXO5 FAM110C NHS POR TGIF1 OSBPL2 OSBPL9 MME CCDC33 TRIP13 PIR AREG BICD1 WDR90 HELLS WDR62 TBC1D9 POLR1B ZNF730 STAM2 LIMA1 ERC2 NLN GAPDH H2AX PMS1 PRICKLE1 UTP20 STIL HJURP EPS15L1 NCS1 MYOF SFMBT2 AFF4 MASTL SDK2 PRELID2 BCAR3 YPEL2 INCENP KIAA0513 ADAT1 AXIN1 KLF9 ZKSCAN1 ERBB4 ALKBH2 CEP192 PCDH9 CAMKK1 CDK17 TMEM150C SNX5 HEY2 PHGDH SGSM2 KIF22 WWOX PTPRCAP H3-3B TSKU NOP16 TNFRSF11B SND1 CHST8 NCAPG CARD14 VMP1 SAMD4A PALM3 DBF4 PNPLA8 MAP2 CCN5 MRPL34 DPF3 PHF20 ANP32B GCC2 SEMA4B SLC2A14 TGFB3 NPAS1 SIAH2 MTUS1 CCDC200 PRSS23 ZNF726 CDC7 MAML2 ADCY7 TFPI KPNA2 KYNU KALRN MPP3 TTC21A ARID5B ZNRF3 HIVEP3 LGALS3 TRABD2B RPL13 BCL2 PLEKHG2 ATXN2 SP100 BTBD9 USP6NL COX6C NDC80 NRCAM S100A10 DTNA ARHGAP32 ARHGEF28 SLC7A1 ARHGAP11B PAICS BICRA GFRA1 CTSD TRAIP NSMF S100A13 RGS6 CDKN2B DDX10 TRIP10 PPIH CHID1 KMT5B KLHL24 LMNB1 H2BC26 RAPGEF2 ZNF791 COMT HCAR1 ARHGAP30 POLR1E LIG1 TONSL GOLGB1 PPP2R2C ZFP14 FBXO5 EVL ORC1 CHAF1A EFEMP1 ALCAM CATSPERQ RRM2 ZNF519 PODXL PACS1 RADIL TOPBP1 HS6ST3 DIP2B CDT1 CSRP1 MT-ND2 NDOR1 ZNF467 PLEKHH2 DDX39A FBXL20 IL20 H2BC11 HSPA5 MAGI3 FAM110B CLSPN CSE1L FLVCR2 CGREF1 TANK PIF1 XYLT2 SH3BGRL RPL13A RAD51 HIVEP2 POC1A JDP2 EXOSC6 NECTIN1 PUS1 FOSB RPL4 RPS6KA5 KIF14 PSMG1 TPBG FGFR2 COPS9 VPS37C CLN3 ST8SIA1 PRKN RBM38 BAK1 RNF151 SLC19A1 CDCA5 CERS2 PLCE1 DNAJA1 TMEM131L SPATA33 ARHGAP11A MYEOV MALRD1 LMTK3 GTF2IRD2B PRSS8 PRMT3 IKZF2 HES1 RAD51AP1 ST3GAL1 CEP55 NPM1 MRTFA HSP90B1 CHEK2 ELOVL5 GDF15 CYP4B1 SPTSSB KDM5B GINS1 PBK RCC1 MT-CYB RPS2 CTF1 LOXL4 BRI3BP DOCK8 ZNF750 PPP3CA SLC7A5 RBMS1 ATP9A NSD2 KHNYN POLD3 RPL26 TMEM38B IER2 RASGRP3 ACHE LYRM4 AUNIP SOS2 MYH9 DHX34 FAM111B KRT8 CBLB UQCC2 HK1 DTYMK ADAMTSL5 RRP12 DKC1 PDZRN3 PHB1 GLB1L2 VAMP5 GAB2 IARS1 ROCK1 GNAO1 PPL TROAP FAM86B2 ANXA2 RBM14-RBM4 PUM3 PGR RND3 PCMTD1 RBBP8 MAGI1 MRPL14 EPB41L1 RPL27A GEM ATP5MC1 MTCL2 NUP107 ARL3 CDCA7 CAP2 C21orf58 TP53INP1 ATP11A ATP6V0A4 MCM7 GSG1L RPL12 OAS1 IFITM10 MFSD12 CTNNA1 BKGD PLPP2 SLC6A9 LRP8 CD22 LRP10 NPY1R STRA6 RACGAP1 PHLDA3 GAS2L3 CALB2 JAK2 TPK1 WWC2 CCDC137 MCCC1 BACH1 KIAA0319L CDK5RAP2 MED12L ZNF367 LDHA HGH1 CLDN14 OIP5 GPSM1 FAM20C ANKRD36 TSPEAR SRD5A1 CENPP PUS7 CCT3 CDC45 CYP27B1 BCAM ZNF254 CSGALNACT1 MYL12B TSEN2 NUP205 LYAR MGAT5 RMND1 KMT5A UBE2C LRRC1 PRMT5 OBSL1 NOS1AP RHBDF2 VSIG10 TLE2 NOP14 IFIT1 SH3RF1 NBR1 RAPGEF3 DUS1L ATP2A3 TRAF2 ZMYM5 NT5DC3 CSKMT DAB2 FSIP1 HDAC4 RANBP1 NUP35 NQO1 SLC3A2 ZFAND3 MAFF SPOCD1 TRAFD1 MYO6 REC8 TENT4A FAM184B ZNF473 CCT7 SH2D4A IL2RB FHIP2A SMC4 LCMT2 PARVB H3C8 EEF1B2 GSTM4 RAN MRPS25 LHX4 ATRNL1 SEC24A GPR157 PREX1 NUF2 FAM222A ALDH3B2 FERMT2 KRT81 SMPD4 DEGS2 DSCAM ETV6 JUP CPEB4 HEBP2 ARAP1 GDPD2 RAD54B IGF1R ZER1 SF3B3 CD9 BRCA2 SLC26A1 ZNF695 CKB TMEM135 VPS54 SMC1A MUC12 TNS2 HMBS MYO15B IL1R1 KDM6B PTK6 DOK7 ADAM10 MBD5 SEMA5B COLGALT1 DNMT1 HAUS5 ENDOD1 FOXRED2 GAL TIMELESS CDCA3 USP1 GPRIN1 FBXL17 POFUT1 VTCN1 SELENOO ARHGAP35 LYPD6 KIF24 COL12A1 QSOX2 RFWD3 TRIM24 BIRC5 PARD6B CCDC88C UHRF1 POLD1 MSH6 WWC3 ATG16L2 KDM7A CACNA1C MARVELD3 SLC5A6 ZFP36L2 CDH15 CENPQ TNS3 EEF1A1 LMCD1 MYC NLE1 SIK1 MYO1B BHLHE40 TPX2 PGM3 LRATD1 RHEB MRPL37 LIMCH1 MT-ND4 ATP8B2 LSM4 SMAD3 GPR68 NBEA DHCR7 KAZN UTP4 AMFR MPP7 TECPR1 NUCLEOLIN H1-5 OLFM1 KNOP1 BMP7 RHBDF1 INPP4B MAP3K8 SPIRE2 NXNL2 RASSF5 S1PR3 NEIL2 ERCC6L PES1 TMPO SMIM14 PIK3C2B DRAM1 CTNND2 PPFIBP2 BMPR2 CCDC18 CHD6 CREB3L2 UNG ABCA3 GTF2IRD2 CHAF1B EFNA1 NAV1 MYLK3 MYB PSCA RAP1GAP EMC9 SYT8 TENM4 ARMC6 CKAP2L SPC25 KLHL5 MIS18BP1 RFC2 ALYREF WFS1 NUAK1 ADCY9 ARID5A HNRNPU EFCAB10 ALDH1A2 LDLRAD4 CCDC138 RGS12 NRIP1 ZFYVE1 DDX56 SGO2 PSRC1 PPRC1 ARPC5L JPH1 ZIC5 TK1 CCNF AOX1 RNASEH2C VPS9D1 CLPSL1 CEP250 MND1 AIRIM ALDH16A1 BCL2L1 MELK SLC22A1 ATP2C2 RUMY4 NEK2 SFXN1 TMEM229B SLC12A2 EFHD1 RBM39 VEGFC B4GALNT1 LRRC20 PXDN ARHGAP26 PDLIM3 AURKB NCOA2 LAMB1 APP PHF19 C5AR2 SNX24 PRKDC SLC37A4 EME2 SHC4 ANK3 URB1 PASK TUBGCP3 TBC1D2 BORA CCDC150 L1CAM NTN1 NUP155 NCAPH LRPPRC NR2F2 GPR19 H2AZ1 KAT2B PRR11 TIMP3 GALE ARHGAP33 CMSS1 JAK1 SEMA3C XPOT PLCB1 PLIN3 GRAMD2B VWA7 PLPPR2 NME1-NME2 E2F1 JUN AEN CUEDC1 ZNF724 UBALD2 TFF3 CEP43 ANKRD36B KIF18B TUFT1 KDM5A PNPLA7 DGKH ELK3 FGFRL1 CDK19 C17orf67 AKAP1 NCAPD3 PIP5KL1 XRCC2 TEX14 KNSTRN DISC1 NOLC1 ACOX3 PKP2 ITGA2 CDC50A RTTN MAP1LC3B UBE2O PCLAF MID2 MAD1L1 MYO9A SCLY BATF MOV10 HR CDC25C ALDH3B1 PRKCE HES2 COBLL1 HAUS1 GALNT10 GPATCH4 UBE2G2 ATAD3A ABHD2 SLBP DGKI FOXP1 IMPDH2 SLC39A1 IRF2BPL LNX1 DYNLRB2 ACKR3 ZDHHC7 ABLIM3 TM4SF1 ZRANB3 POLA1 GSTCD UPK3A TMEM201 ARFGEF3 POLD2 RNF207 BTG1 PLA2R1 WWP2 ERBB2 RPL19 STARD7 GPR87 GMDS CREB1 NUDT1 FAM174B RNF19A GARIN1A NR2E3 H2AC11 ANAPC7 TMEM140 EPOR PLK1 ABCB8 UNC13D CDKN2A SAMD12 CDKL5 PMP22 MGAT4A MRPS27 FAT4 CENPK MPST SLC26A2 KNTC1 KLHDC4 TCF7L2 SLC66A3 TCFL5 PNRC1 APOLD1 NR4A1 TUT7 SHROOM3 HNRNPA2B1 PPIF NCOA1 CCNB1 TBCD USP43 C5orf34 CDKN1A SHROOM2 NDUFA10 ESCO2 AGPAT5 PDS5B TACSTD2 COMMD7 CASP9 SENP2 FAAP100 UCK2 JAM2 HOXC13 RUMY1 TYMS SLC35C1 RPLP0 NAP1L1 GPC6 KIF12 BFSP2 KLHDC7A GRM4 PRIM2 CENPF PIP4K2A ENO1 RIPOR3 ZNF217 AMZ1 ELOVL2 SLCO4A1 CBS RGS3 CGN BAHCC1 ASPNAT SPINT1 ST8SIA4 SCARB2 BBS9 MGLL BCL9L POLR1A SEMA3E CDC25B TTLL12 NPAS3 CTNND1 BMPER USP36 EEF1G MAMLD1 PCP4 CLIP4 GFOD1 RPL29 ARHGAP18 TSC22D3 PROM2 ZBTB20 CCT5 RPA1 RECQL4 PARD3B DUSP4 COBL PDZK1 PYM1 BAMBI TMC4 SLC50A1 EME1 ADGRE5 TRAF4 SLC25A25 ZDHHC11 RASEF TCP11L1 AMOTL2 GARRE1 CDC6 PGP WIPI1 ASAP1 GARNL3 MRPS6 APPBP2 AARS2 H3C14 DPM2 CSRNP1 HPDL GSTM3 KIF15 BRCA1 MCM3 MAPK11 PLIN5 CDC37 TFAP4 RAPGEFL1 PLEKHA7 DDX54 EXOC6B AQP3 TRIP12 RAB30 CHCHD6 CTDSP1 POLE ATP6V1H LONRF2 EGR3 KCNJ14 RANGAP1 E2F6 GTSE1 BCAS1 RUMY2 PTPRN2 ASPSCR1 CPEB3 ST3GAL3 MPZL2 CDCA2 DCAF4 XRN1 CCDC125 DBF4B TUBB MESP1 RAB27B NAB2 AHSA1 PSD3 TLE6 SPECC1 IPO9 CENPL TRIM65 PRRT3 SLC44A1 MMP16 MXD3 FAM171B LRMDA ZWILCH PRAG1 RHPN2 ISG20 ZNF704 C6orf141 DESI1 GIT1 MTA3 NHSL1 DSCC1 SACK1B PLEKHF1 ABHD12 PRKCH ASS1 MPHOSPH9 CFAP206 RSL1D1 CENPU SLC6A6 AMD1 MYLIP KIF11 THSD4 ANKRD36C PDIA4 VPS13B RMND5B ALAD CRIP2 ZNF703 MT-CO3 TEDC1 WDR26 JADE1 YPEL3 ABCC5 RPL32 SUSD6 TTC6 SULF2 SYNE2 PKIB RPS16 XPR1 LSM5 TASOR2 P2RY2 AMH FBP1 ARHGEF10L SRSF1 UBE2S RPS14 CYP4F22 SMAD6 RNASEH2A SPIRE1 TCOF1 C2CD2 DNAH7 SGO1 PTPN12 PNPLA2 LMNB2 HEATR5B MARS1 ZCWPW2 ZYX ERCC1 NCLN PCSK6 TNPO2 LATS2 OPTN RERE SGK1 SUV39H2 CKS2 RIGI RERG MATN2 RDX ATP8A1 DNAAF11 EEF2KMT RRP1B CBX5 POP1 ZFTRAF1 XYLT1 BICRAL FHL2 KIF23 G2E3 GPRC5A AARS1 CD44 AVIL ITGB3BP NOP2 BTD PAWR TLK2 ASPM TRA2B PEBP4 SYNDIG1 HNRNPAB PERM1 ARL15 SH3TC2 NR1H2 TSPAN9 TCP11L2 SLC35A1 GNAZ KIAA1549 RGS9 GSR SPDL1 STX5 DNMBP PXN FARSA MB21D2 NARS2 SAMTOR KIFC3 KLC2 PTPRE EPHA8 SPC24 KCNK15 SLC2A1 RPL7A MID1 GDAP1 PPARGC1B PRSS22 TMPRSS3 SLC2A4RG CXXC5 SLC39A10 ANKRD18B LARS1 MAG CREB3L1 HADH SKP2 GRB14 YARS1 PLEKHM3 PCDH7 CCNG2 SCARB1 CLDN9 PGAM5 TIAM2 SRM NCAM2 SYDE2 FOS CIP2A CRACDL C9orf40 PTPRK FADS2 GNG7 KRT80 TEX2 PPP2R3A ADCY1 SMIM5 IQGAP3 SLC39A6 MT-ATP6 PPM1E BYSL ANKRD13B RBBP8NL PITPNM2 PNPO LGALS8 LRP11 SLC22A5 XRCC3 MTBP SLC27A2 PGLYRP2 FBXL6 MLPH RPL17-C18orf32 S100A16 YWHAH BCLAF3 SRSF7 TTI1 PPM1K SLC44A2 MDC1 HMMR CYRIB MAT2A HNRNPF PKM DLGAP5 CENPM SFPQ TACC3 TACC1 JAKMIP1 BCL6 LIN7A MYADM ACSS1 PLEKHH1 RPS4X RIPK4 RPS18 SHANK2 RARA ANLN HERC3 DPYSL2 LRBA REPS2 FUT8 CXCL12 DNAAF9 GABBR2 ODF2 CPT1A GEN1 CCDC120 HAUS8 PLEKHG3 EPAS1 RNFT2 NRP1 SLC38A12 SACK1E XPO6 TET2 MYO5C SLC4A10 PGM5 RPS12 ATOSA DHX37 FOXO1 PCNA NUP85 RPL3 RPS23 CCND1 ADISSP WDR5 CDV3 PINK1 RFTN1 HSD17B1 CHTF18 UGDH PTPRG VRK1 SIDT1 MYO16 SAPCD2 MPPED1 KL TICRR EPHA2 C1orf226 PPIL1 CLU FCMR SLC11A2 CAST SSBP2 NHSL3 E2F3 PABPC4 LMO7 COG6 ARNT2 PTGES FAM114A1 TMIGD3 SYNPO ALPK3 TNNT2 ZWINT CAMK2D PTDSS1 PYCR3 MICAL2 PSMG3 TCF19 AGO2 MLIP FAM86B1 WNT2B TTC39B CCDC167 CAPNS1 SYNGR3 STMN1 TAOK3 TRAP1 NIBAN2 ABCG1 PKP1 MUTYH TXLNG YIPF1 CCN2 PGCKA1 INPP5J VAT1L UTRN SPRY1 RPS24 COL27A1 CCPG1 PLAU KIF2C SFXN5 ADCY3 MYO1C LY6E ZNF433 CDK6 BLNK ABCA1 CKAP5 DAAM1 NOP58 ANXA3 SOWAHB ADCY5 PRKAR1A PHRF1 CDC20 MTHFD1L CDC42BPA GREB1 FANCB COX7A2 DAZAP2 RHOT1 DEK RCAN1 SLX9 RAB5B SLC17A5 ANKRD24 MCM8 GARS1 UMPS TFRC PUS10 N4BP3 CBX2 MAB21L4 DSTN KIF4A FAM107B BCAS4 TRNT1 NEBL RPS3 DNPEP DOCK3 RPLP1 TTF2 DYRK4 RPL22L1 PATJ RRP1 MMAB CTPS2 PLK2 KCNJ3 ATAD5 YDJC NEDD9 VXN PILRB RELT ORC6 GOLGA5 EPHA4 IGDCC3 MZT2B PWWP3B YBX1 ITPR2 DOP1B ARRB1 FANCD2 ARHGAP12 CCDC159 KIF18A SACK1D KCNK6 E2F8 RPS15A TRERF1 ABCA10 KIAA1217 POLE2 CRY2 PDE9A MYBBP1A TMPRSS13 ZNF219 TMEM45B NPEPPS TUBA1C ZNF598 CEP85 NUDT4 FKBP5 GINS2 NPHP4 MACF1 UPK3B RTEL1 GEMIN6 H3C15 HSPB8 SERHL2 PGPEP1 TTL HYLS1 CARD19 DEPDC1 SYTL2 CENPI CYFIP2 MISP CISH CRIM1 SASH1 EPB41L5 BCL3 PTPRJ MCM4 PARPBP CD55 UFSP1 HYOU1 AUTS2 WDR43 NRBP1 SPTBN1 TBL3 CCDC77 CENPN CEP128 BOD1 CD81 ARSG IFI6 GRAMD1A HSPA8 TOM1L2 NDRG1 SNAPC5 SLC31A2 DDB2 CATSPERG EPCAM B3GALT4 RNF213 PLXNB2 LIPH FBXL5 CCNA2 AK4 SLC26A11 ITPK1 GAB1 WDR75 RCL1 SRSF2 IMPA2 RET PMEPA1 C1QTNF6 LHFPL2 CD24 ADGRG6 TGFB2 YIPF4 AKAP9 FUS RPL18A OTUD5 CYB5R5 SNAPC4 PITPNC1 NBPF4 MKI67 DEPDC1B ADAT2 NUP210 SALL4 SUGP2 NCMAP ACAA2 BRINP2 APBB2 ARHGAP5 NEURL1B TRIM37 GATA6 CDC42EP2 MEF2D UPK2 ZG16B PDGFB GRHL3 CANX KRT18 TUBB4B SULT2B1 LEPR SLC38A1 ANO6 MT-ND5 PWP2 MACC1 CAPN13 PARP14 CDYL2 PWWP2B GLA ORAI3 SLC22A23 CALCOCO1 DDX51 MMS22L SHISA5 MIDEAS PLOD3 PPCDC KDM4A NDE1 GABRP MT-CO2 MPPED2 UBE3D ST8SIA6 MYO19 RAD51C RNF223 SUSD3 FUT9 GPHRA PFAS TST NCOA3 TFF1 CREB3L4 MYBL2 SKIL FARSB CASD1 CTPS1 FMN1 ECT2 ACOXL CEP152 RNF126 TRPC6 ITGB6 SIL1 PCNT MED13L PPT1 CD68 CLDN4 STAT1 MT-CO1 CENPO NECTIN2 EZH2 MAD2L1 OSCP1 THOP1 ANKRD33B SOX3 CCSER1 OGFOD1 RPL10A SLC35D2 ST6GAL1 RUVBL1 NCAPG2 STK3 PLEKHF2 PPFIA4 POLQ VGLL4 P2RX2 ERMP1 BAZ2B ZNF490 RSRP1 TIPE1 EIF3B TLNRD1 RFC3 SKA3 URB2 MINDY2 CDCA4 PRSS53 SERINC2 SH3GL1 NAF1 TMPRSS2 CDKN3 ATP2B1 RIN2 THBS3 GINS4 PICALM ANP32E ZSWIM6 PINX1 CKS1B GPAA1 P2RY6 E2F2 SCLT1 LONP1 NBPF1 NEIL3 GRIK4 GTPBP3 DIP2C TRAM2 KRT86 TDP1 MZT2A E2F7 NBPF6 RNF144B TNFRSF13C EEIG1 CELSR2 NFATC2 ST3GAL4 BUB1 ANXA13 ERGIC1 UBL3 S100A14 NOM1 DIAPH3 ELP2 PXDNL BLM PDE4D SIN3B DENND4C FGD4 MSX2 LDLRAD3 PRRX2 RPL28 PRIM1 FGF13 ACSL3 KIF20B HID1 MSH2 XPO5 NTN5 GRB7 FBF1 EXOSC2 IRS1 SRRM3 THOC6 MSH5 GRK6 OASL FANCA NASP CAV1 INSR PCYOX1L ANAPC1 NECTIN4 TELO2 ACVR1 PAQR5 CAMK1D QPRT CDH3 CHCHD3 MATK SFXN2 CITED2 MTAP TMEM151A PAK6 WASHC2C FRK BUB1B MEPCE SGCG TYSND1 ATAD3B TEP1 GEMIN5 THBS1 ATRIP RARG XRCC5 DLG5 GRIK3 DYNC2I1 PCTP TCF7L1 BEND3 S100A11 PLK4 SLC7A11 PDE6A QKI MAPK10 PDIA5 CGGBP1 BRIP1 CLDN3 NCKAP5L NDC1 PTPN13 C12orf75 EPB41L4A IL24 NTN4 IGFBP5 SYN3 LOXL1 MKNK2 PRR7 TOP2B TEDC2 CAB39 MEAK7 ZNF91 ID1 FYB2 CHCT1 MSTO1 TOP2A EDARADD CDK1 ZBTB40 SORL1 CAPN5 PAQR4 ADORA1 RUVBL2 TMEM164 HCLS1 HPS3 CLIP1 CLEC2D RPL41 MXD4 IGSF3 NOP56 ARHGAP10 TSEN54 CRACR2A ATP8A2 ITGAV CREBZF SYCP2 ARHGEF39 LRR1 TOMM40 WDHD1 PLCB4 LITAF TUBA1B ARSD TRIM28 HS6ST1 TFDP1 CDC25A MCM6 SPINK4 PLIN4 FOXM1 RASGRP1 CATSPERB ETFA HEXIM2 IDH2 SAMD1 CAPN1 KRTCAP3 RPL35 NBEAL1 OSBPL10 PKMYT1 PDIA6 NT5C2 BBC3 BMF PLEKHA5 B4GALT2 DSCAML1 KIFC1 ABHD11 INPP5K RDM1 EPS8 GPR160 TP73 CERS4 ZGRF1 IQCN CIT ACOT7 DHRS2 EFR3B RAB3D GAPVD1 MTHFD1 BRICD5 PDCD11 LSM14A DRD1 TTK ADCY6 IRS2 TIAM1 EEF1A2 SH3BP4 MCM5 BRWD1 RHOBTB2 RB1CC1 UBE2H ALDH4A1 CCDC146 CENPE SRGAP1 EIF4A1 BIK CYP26B1 KIF20A SHCBP1 LMX1B EMC3 PCDH1 HSPD1 MUC3A GPATCH2 CMYA5 DDIT4 KCNK5 SUV39H1 TTC7B PEX13 DDX11 GATA3 FIRRM HEATR1 RASD1 RHOBTB3 PPIB HILPDA WDR4 ZNF142 TERT FANCI RSRC1 NAV2 ABHD4 PCCA INSYN1 PPP1R13L CSF1 MCM2 RBL1 PSMG4 SMC2 PRICKLE2 HROB RBM47 ACSS3 RPS29 PLGLB1 PDSS1 PARP9 SPDEF DMRTA1 RABEP2 ILF3 FLOT1 DIAPH2 RCCD1 EN2 ABCC3 CHSY1 HSPB1 H4C15 LCOR SRPK2 RAI14 ERBB3 NOL6 SLC25A24 DCDC2 PHACTR2 PHLDB3 AP1G1 GALNT18 COL28A1 PARP1 RPS3A FMNL3 NHERF1 LYPD3 DOCK11 TJP2 TFAP2A MRTO4 TPM4 POLA2 RPS7 DHX15 DTL SVIL TKT CPAP RPS17 FANCC WNT7B DOK3 PIK3IP1 ASF1B RPS21 KPNB1 PEX10 RND1 NR5A2 VEGFA ACACB MTHFD2 CALM2 DNA2 CENPA FNBP1 LRIG1 PIMREG PHF1 ROCK2 TPD52L1 SLC29A1 DMXL1 CRACR2B ZNF710 CDCA8 NFAT5 KIF13B ANXA9 REEP4 ADIPOR2 PGBD5 TMTC2 NEDD4L CRABP2 GATA4 DEPTOR CCNB2 RIMS4 SLC25A19 ELOVL7 LIN9 PRIMA1 DDIAS GPSM2 HBP1 PFKP RPL37A DGCR8 NCAPD2 RPSA NUSAP1 SHISA9 RRM1 WASHC2A PDZD2 DDX55 VEPH1 CA12 FBXO32 CEP72 KNL1 GINS3 HSP90AB1 EPB41 CENPH PPP1R12A PTTG1 ZNF516 EGR1

Column: mct-23-0351_supplementary_table_s1_suppst1.xlsx-MCF7_E2_24h-locusName
Genes (447): DGKI COX6C TPD52L1 TNS3 PCDH7 AMOTL2 FANCI LDLRAD3 DOK7 BLM ASS1 KIF2C GPR68 PDIA5 TROAP E2F2 IARS1 WDR4 PPIF CDCA8 NEURL1B PCDH9 TP53INP1 PIP4K2A CDK6 ITGB5 SLC26A2 TRAP1 NPAS3 CHAF1A CDCA2 TONSL ARHGEF39 ACHE PKMYT1 MCM2 MT-ND6 SOWAHB SLC39A10 CTNND2 ZNF433 S100A11 PSCA PIP5KL1 IRS1 ADCY3 DOK1 CDC45 CDK5RAP2 XRCC3 RIN2 CBFA2T3 PFKP PGR MKI67 TST KAT2B GSTM3 CDC50A NBPF6 TUFT1 YPEL2 PLIN5 BIRC5 TMPRSS2 POLR1A FGF13 XPO6 WDR74 LYPD6 MTHFD1L CXXC5 NCAPG2 POLE ZNF703 DDIT4 LOXL1 SCARB1 RAB31 STC2 GALNT6 MLPH SVIL PDIA4 RFC3 TNFRSF11B KIFC3 RCC1 TACC1 TMEM45B IGF1R PUS1 RND3 RAD54L NEBL ZFP36L2 NRBP1 RIMS4 ZNF276 CPEB4 RBBP8 MSI2 DNMT1 DPRX UHRF1 SH3BP4 SLC25A25 CDYL2 CEP128 RNF144B PRICKLE1 ID3 C5AR2 NBPF4 ARHGEF38 PITPNM2 CTSD BTG2 IGFBP4 ARL15 AURKA S100A16 CXCL12 RGS3 RGS12 RECQL4 MAP2 ZBTB40 NEDD4L GRIK3 MUC5B TNFRSF12A ARL3 UCK2 WDR90 S100A10 NAB2 DUSP1 MSX2 DPP9 CLDN4 ITGA2 NRIP1 PEBP4 MCM10 BCL11B ACOX1 ELOVL2 CENPF COL28A1 NHERF1 TPK1 PHLDA3 MXD4 THSD4 ARL4D BMPER GRAMD2A SMPD4 HR CLU CDCA5 COPS9 KRT86 LRP8 ZNF217 NXNL2 CSRNP1 MT-CO3 ACKR3 EEIG1 SDK2 SLC38A12 RRM2 INCENP RPTOR BMF H3C14 NBEA RAPGEFL1 HIVEP3 DEPTOR SULF2 LRIG1 FANCC MYB ZNF34 POLD1 SYTL5 ADORA1 NPY1R SLC25A10 PKIB EFNA1 KRT7 KCNK5 H3C15 NAV2 SALL4 TFF1 PDZK1 GRIK4 FLNB YPEL3 PKM FCMR CIT NTN1 PPFIBP2 SLC2A1 CCND1 SYT12 CCN5 ADAMTSL5 PRAG1 IGFBP5 GDF15 TOP2B FERMT3 TSKU TTF2 MYOF EPS15L1 GABBR2 SYT8 UPK3A PPP2R2C TOM1L2 CHCHD6 BLNK SNX24 ITGB6 PAWR LGALS3 RERG MYBL2 ESPL1 CMSS1 IGDCC3 GCN1 GSG1L PRKCE ANK3 TUBA1B FGFRL1 DAB2 POC1A ST8SIA4 SFXN2 GPRC5A TEX14 CDKN1A RNF223 EVL XRCC2 RNF225 H2BC12 WDR62 PTPN14 SERHL2 CLIC3 ATP8A1 C6orf141 TMEM201 IL20 BIK MPPED2 PDSS1 AREG E2F6 CUEDC1 PLK1 RHOD ANXA3 FBXO32 NRCAM CCN2 GRHL3 CBS NDUFA10 GPR160 WNT9A MYO1B MATN2 PLIN4 TRAFD1 CDC25B HDAC4 LHFPL6 COL27A1 LIMA1 UFSP1 TMEM164 TK1 RARA MAML2 CDT1 RET CDC20 C1orf226 SIAH2 THBS1 MCL1 PDCD11 CCNG2 ZBTB20 E2F3 EPHA4 SLC19A1 MAD1L1 LRATD1 INSYN1 MAB21L4 CYLD TACSTD2 PRC1 AMFR C21orf58 BCL2 MAPK10 COLEC10 MUC3A BAMBI ABHD2 DSCAM PRR11 STARD10 EPAS1 GSTM4 CLIP4 ANKRD30BL FAM110C EPB41L5 AURKB TACC3 RASD1 AMZ1 SAMD4A PLEKHF2 FAM110B NECTIN1 BUB1B-PAK6 ZNRF3 MYBBP1A SLC7A5 KIF4A IKZF2 KLHL24 SPAG5 PCDH1 NCAPG LONRF2 NCAPH CYP27B1 TIAM1 ELOVL5 SACK1D KCNK6 ANXA2 UTRN IQGAP3 DPM2 MACF1 ABCC5 GRM4 ARHGEF37 ECE1 MYBL1 DHX37 KIF14 CDKN2B NUP210 FANCA L1CAM LIG1 GFRA1 CENPM CCDC150 TCP11L2 A4GALT TCOF1 SASH1 NEIL3 SLC7A1 CSGALNACT1 PIF1 KRT80 CD24 PLA2R1 H4C7 PRKDC CA12 KIF18B IL1R1 CCDC88C KCNJ3 MYO15B CCNF PTGES KIF15 TET2 ADCY9 ATOSA TRIP13 MZT2A MCM5 GREB1 PNRC1 IL24 PGM5 TMPRSS3 EGR3 SUSD3 DEPDC1B TGFB2 MT-ND2 NR5A2 CITED2 POLA2 BCAS1 KRT81 PIK3IP1 CHTF18 CELSR2 UPK2 SLC31A2 MXD3 ZNF516 H2BC18 PODXL ACACB MESP1 RPS24 CREBRF MAG NOS1AP COL12A1 PSD2 NOLC1 LYPD3 TICRR FAT4 CDKL5 SND1 CLDN9 TERT RHOBTB3

Column: mct-23-0351_supplementary_table_s1_suppst1.xlsx-MCF7_Tam_24h-locusName
Genes (53): NHERF1 SNX24 PLAC1 SH3BP5 MAG TOM1L2 TFF1 RET TTC39A GREB1 LRIG1 CACNG4 PITPNM2 SLC7A5 TMEM120B KRT15 IGFBP4 FLNB WWC1 ACKR3 CISH ADGRG1 SLC38A12 ARRB1 KRT80 CELSR2 HSPB1 DCDC2 KRT19 LSMEM2 SEMA3B ENTREP1 ARHGEF28 PSD2 STARD10 RNF223 AMZ1 IL20 ARHGAP26 COL5A1 KRT13 WDR45B FCMR RAPGEFL1 CD22 SYTL5 ADAMTSL5 TGFB2 RARA LMCD1 AGR2 CXXC5 SIN3B

Column: mct-23-0351_supplementary_table_s1_suppst1.xlsx-CAMA1_24hOP1250E2vs24hE2_DE-locusName
Genes (1243): CSRNP1 CCNG2 SLF2 HYCC1 SLCO4A1 ARHGAP11A TLCD3A MND1 CHEK2 DDX21 PRRT3 MXD3 HSPA4L PTGES3 PRIM2 RFX2 H2AZ1 PRKDC TOB1 DGCR8 TROAP WDHD1 MELTF PKN3 RAD54B SLC25A18 CD9 TLE3 FGD3 CYFIP2 PARD6B ZGRF1 ZBTB8A N4BP2L1 FOSL2 RHOB PIM1 DPF3 HNRNPAB BIK ATP1A3 CHAF1B BCL2L12 JADE1 GNAZ LAMA3 MTUS1 PCGF6 CDCA2 UCHL5 SMC1A DPF1 ARSD PNPLA7 RBL1 LYPD6 NUP98 ASAP2 TRPS1 CEP43 AMOTL1 CLDN4 SUSD3 LSM4 DIAPH3 CHST15 PDGFB BORA SPTLC3 PALB2 PRDX1 RPA2 VIPR1 WASHC2A EXOSC8 FANCA ANKS1B TMEM63C OLFM1 TUBB4B TIMELESS MARK4 SHB CASZ1 BRD8 REEP5 HAT1 DNMT1 KDM6B NUP155 ADGRB1 ABCC6 EZH2 NPNT PROSER3 PTTG1 GEM RPS2 CEP57L1 DNM1 CCNB2 MCM3 PLEKHF2 PBK ID2 TMEM135 RDM1 BRCA2 DDX11 ANLN CCDC14 MRE11 POC5 S100A14 TBX3 COL28A1 ITGA9 PAWR MPHOSPH9 HS3ST5 PGR TCAF2 PSMC3IP HJURP RSL1D1 LRP10 ZWINT MMS22L ZNF66 SLC2A13 KNL1 KNSTRN CREB3L4 H2AZ2 KPNA2 KCNMA1 IGSF3 KRT8 ERBB4 CTNND2 UBE2C RFWD3 CEP78 CNOT12 TP53INP1 CUEDC1 MYC CHTF18 DAPK3 CDKN3 UBXN11 MKI67 CSNK1A1 USP37 ARID5B CENPI ECT2 NPR3 CENPQ ALDH4A1 PCSK6 TSEN2 ANO7 EME1 TTC12 LIN54 RAD18 TFDP1 THBS1 CDC25C GSTCD CCHCR1 NUP85 FRY OAS3 XDH VRK1 EPS15L1 CCDC77 BRIP1 MYL6 LRRN1 TOPBP1 IKBIP NDST1 ARHGAP29 NUP93 COLGALT1 PYCR1 BRCA1 RPL39L PRICKLE2 EVA1C KIAA1671 HAUS8 PDP1 HBP1 XRCC3 SOX4 PARP2 CSRP1 IQGAP3 SRF SLC7A1 BCAS1 KCNK5 ORC6 TBC1D17 TONSL ZNF730 ABCA1 LARGE1 CAP2 KIF18B SYBU ATP2A3 EIF4EBP1 NHERF1 USP31 QSOX1 ZDHHC11 NEDD1 NSD2 MYBL2 TMC4 H2BC5 FIGNL1 MIS18BP1 CENPK PNPLA6 SEPTIN11 MCM2 PRIMPOL CASP8AP2 CAPS SOCS2 LYST CLK3 ABCG1 TAF5 ARMC6 SPAG5 ZNF331 MGLL TOP2A ZMYM1 CRACR2B ZC3H12A H3C15 NCAPD3 MCM5 MIS18A TIAM1 DCAF4 NOP58 CHD2 CHD6 NRM NUSAP1 PHGDH FOXRED2 CALCOCO1 CCM2L RFC2 CREM THSD1 INSIG2 HMGA1 DSCAML1 FUT8 GPRC5C KAT6B TUBGCP5 KITLG CBS ZNF695 GHR RRP7A LYAR CENPP NR1H2 RTKN2 CXCL12 IARS1 ESCO2 TELO2 CDH24 ACTG1 SAE1 RAD51B SAC3D1 MSH6 NUP188 MED13L PTGER3 MSH5 NCOA2 KIF18A CKAP2 UPP2 SDK1 WT1 SNX25 IL17RE XPOT LRP8 SPATA13 VOPP1 RBM14-RBM4 ULK1 LRRC75A ZBTB20 KIF15 PKP2 TYRO3 XRCC2 TCERG1 NDUFAF6 PCED1B PPT1 TIPE1 SLC4A8 KYNU PRKCA MACF1 CCDC32 BACH1 ZNF724 CEP152 KLF6 BOP1 CPNE2 SUZ12 PPIA TOM1L2 HAUS6 CSNK1D RASA4B TNS4 TTC6 TPCN1 POLE2 TUBD1 S100A16 RAD51C AARS1 HPRT1 IL17RC GAA TP53I3 CDC25B C21orf58 GTSE1 CKS2 ZWILCH ORC1 TUBG1 LIN52 DDR1 ZC3H7A DSCC1 KATNIP TUFT1 OTUD7B CENPN ELF3 MTHFD2 EXPH5 SMC2 MYADM KNTC1 SRPK1 MTHFD1L ERBB3 ELAPOR1 COMMD7 SP100 TEAD2 TXNIP GPRIN1 CALM3 RAD51AP1 PDCD4 SLC20A2 ACOX3 VKORC1L1 LRRC56 UACA EFEMP1 KLF7 LMTK3 IGFBP5 SMTN GGH CCDC150 FASN HERC3 STRIP2 CNTRL PRODH CTNNAL1 DRAM1 ZNF329 ELOVL2 SLC1A4 H2AX GEN1 ERBB2 MTHFD1 DCLRE1C UBE2S CEP85 ANXA6 TCOF1 KCNQ5 HK2 HADH KLF13 PCLAF MICB EPHA6 ODF2 RGS3 TMEM86A SLC2A10 SHCBP1 JUND BUB1B TRERF1 PRIMA1 KIF20A TREX2 ITPR1 YPEL2 CREBRF MCM7 PCCA STMN1 CABLES1 KIAA1217 ATRIP EIF2S2 DCAF15 SUV39H2 POLA2 NIBAN2 NUP153 TPK1 WDR62 CEP55 ECE1 KIF2C CBFB KIF24 POLR2D NCAPG GINS2 WDR43 PGBD5 LGALS8 CCDC18 SLC25A19 NUF2 HK1 DEPDC1B TCF7L1 CORO2A MAP3K20 COQ2 SLC7A8 PSD4 FBF1 TPM4 NAP1L1 APOLD1 FANCD2 PCNA TRAP1 SNX5 CDC50B DDAH2 NOS1AP KCNC4 RECQL4 DNAJC1 DDX39A ANKRD36B KCNH1 SLC6A9 CMSS1 SSTR2 AIFM2 CCNE2 ARHGAP11B KRT18 PBX1 ZNF519 NTAQ1 ESPL1 NDOR1 KIF14 ZNF93 SPC24 RPA1 HID1 ARHGAP33 SRCIN1 MARS1 SFXN2 CSE1L DNMT3A PPM1E LCMT2 CENPL TENT4A TSC22D3 S1PR3 USP1 CAB39L SACK1D ANKRD36 ANP32E CDC6 SYNE2 TPX2 SLC4A3 NFKBID FNIP2 WDPCP CEP128 EXOSC2 GATA3 POLA1 TEDC2 CCNF CDC45 PRIM1 KATNAL2 EFCAB11 RAD21 RUVBL2 AFG2A NXNL2 S100A6 MCL1 PIK3IP1 RNFT2 CPAP GINS4 STX18 H2AC6 HMGB2 MTCL2 IGF1R NUCKS1 GINS1 RASGEF1C DMC1 CLSPN DPYSL5 MAD2L1 BCAM RERE ETNK2 RPL12 SWT1 IL17REL RRM2 BMF TFAP2A TTK TGFB3 HR SERTAD3 ARHGEF28 TBC1D31 PRC1 CCDC9B BCL2L1 RUMY1 TK1 ZNF703 PPP3CA CAPN2 TUBA1B HSPA9 PTMS PRKCH CNIH2 MTFR2 MARCHF6 IL17RB BBC3 CDK5RAP2 PDZD2 TEX30 CDAN1 FBXO43 IPO9 LRR1 SPINT2 ENO1 KLHL24 LMNB2 IQGAP2 KPNB1 CKAP2L UCK2 C18orf54 HAUS1 ARL15 ATOSA ZNF217 C1orf116 PUS7 PIGU C6orf132 NME1-NME2 KDM5B ATAD3B SCLT1 RETREG1 KIFC1 GEMIN4 CCDC125 CACNA1H NOM1 TECPR1 CBLN2 EMC3 INTS7 POLN GRIK3 ATAD2 TCF19 HROB E2F1 ASS1 URB2 FAM111B DCK ALDH3B2 MUC5B PTK6 CARS1 FOXP1 MTBP RANGAP1 ICA1 CCDC200 POLE FANCE NCAPH2 REXO5 CDCA5 NUDT1 NCS1 ADAMTS15 DUSP1 WASHC2C SLC9A1 LYPD5 UHRF1 SMPD4 MLIP SLF1 SELENBP1 CECR2 DEPDC1 SLC25A48 CENPU TEX14 MAGI3 GPT2 KRT19 SGO1 CKAP5 CENPA CEP97 GSN TMEM201 FGFR4 NEDD4L ST6GAL1 PLK1 CENPM CNTROB FANCC MGST3 RCC1 KIF22 KDM7A POLR1G DBI SMCHD1 PPFIBP2 CCNA2 MYO15B TENM3 PIK3R3 RIN2 SCG5 NEIL3 GPSM2 ZNF473 TMEM209 HSP90B1 RAB27B STC2 LDLRAD4 SH3BP4 THOP1 AOX1 RHNO1 HNRNPF CIP2A NUMA1 PCK2 ZRANB3 LRRC20 KIFC3 CCDC183 KIF23 LMF2 CGN SGO2 TNFRSF13C NBR1 H3-3B SPC25 ZMIZ1 EEIG2 ARHGEF37 CCP110 BTBD9 RPP25 C9orf40 NUP58 C4orf46 MAP3K10 RMI1 MSH2 ANKRD30B RIF1 MEF2D GMPS DDB2 B4GALNT2 ATP8B2 CDKN2C PPP2R5B LNX1 DDIAS SEPHS1 ADCY3 FBLN1 MYRIP TCP11L2 CREB3L1 ACSL1 AMOTL2 POLH RUMY2 ZNF566 SNRPA RTTN RERG TFRC FAM110C DHTKD1 GALNT10 CDYL2 GMNN CDCA3 RIBC2 NBEA ZNF273 BARD1 FN3KRP SSRP1 BLNK DBF4B YEATS4 SASH1 WDR90 G2E3 INHBB TRAF2 NCLN MELK ASPM POLQ SGMS1 FBP1 PIMREG PLEKHA2 FBXL20 RNF39 POLR1E JUN IPO7 XBP1 PPIF RACGAP1 CDC42SE1 JPH1 CENPO FAM111A KATNAL1 PAK6 LIPH CLU CYP27B1 PDE8A CEP295 SPDEF KIF20B PRKN LASP1 PBX4 CENPH FANCI ARFGEF3 TRAF4 SPTSSA TMEM150C KIAA1328 BLM MTA3 HAUS2 H2AC19 DOK1 HEBP2 VANGL1 MLYCD BCAR3 BID DSTN FBXO32 CCT5 SLC4A11 TAX1BP1 RNASEH2A EXO1 PLEKHA6 PRKG1 NEMP1 RANBP17 MT-ND2 MDC1 CCM2 FGFR3 XPO1 CASP9 CEP135 GPR153 WDR76 ADGRA3 PBX3 MYBL1 LRRFIP1 CCND1 RAB17 BIRC5 DTYMK CDC7 LRRCC1 ADIRF ADCY2 TAOK3 MAB21L4 MCM4 MBNL2 EZR NEK2 MAPK10 PDZRN3 GRM4 TUBB PRKAR1B MAFF EPRS1 MYL12A GAS2L3 E2F2 PUS1 CD24 CHAF1A TMOD1 TP53INP2 SCML2 TMEM131L GALNT2 CDCA8 GREB1 FMNL3 TSNARE1 FBN1 VASP KIF4A CA8 POLD1 TNRC6B WDR4 DTL C5AR2 DYRK1B ZG16B TP73 PBXIP1 CRY2 PASK PPAT ADAMTS4 CEP72 PHF19 PPP2R3B PARVA RPH3AL WEE1 NPAS1 BUB3 MGME1 PTPRF H1-0 CDC20 STK32B DBF4 TICRR RNF168 B4GALNT1 SLCO3A1 PNPLA2 NCAPG2 ELFN2 TMPO QSOX2 ANKRD36C FBXO5 ERGIC1 NUDT4 ADAP1 ZNF91 CCDC146 IPO11 STIL RHEB DDIT4 BRME1 CDKAL1 PARPBP KLF4 EPB41L4A RFC5 UBL3 NDC1 CENPF YARS1 MIDN RELT ZFHX3 SMC4 ZNF718 CDC25A SYNC DNM3 FAM216A RAPH1 RAD54L LMNB1 TRIOBP FANCB ATAD5 NPM1 NUP210 TSPAN15 MYO19 HINT1 ACTB SPINT1 SPDL1 RNF103-CHMP3 PILRB AURKA PHTF2 ELAVL2 SLC37A1 LRBA RSRC1 ZNF875 SKA1 SLC26A2 ACTL6A RUMY4 RAB3IP UBE2H ETFA ANAPC1 ALDH16A1 ZNF606 NEURL1B CSTF3 IFT122 SYTL2 TUBGCP3 ADCY1 MYH9 HEXIM1 TSPAN4 IMPA2 INIP SAMHD1 FARSB TRIP13 CDKN1A ABCC5 PKMYT1 PNPLA4 HELLS ZNF704 FIRRM OTUD3 BCL3 ZSCAN18 MFHAS1 SNX9 LSM3 GAREM1 ASF1B MOB2 FAM81A SOX13 PLCD4 RRM1 KRT7 LIMK2 STAG1 SASS6 MAP3K13 BUB1 SKA2 ITPRIPL2 RUMY3 TCF20 BICD1 NCOA7 PINK1 ZNF740 FAM234B KIF11 FAM24B SHF CMBL ZYX IRX3 CALM2 NUCLEOLIN MLH1 CCSAP LARS1 POC1A CDCA7 TEAD4 ZER1 PDSS1 BRI3BP THBS3 PAQR4 RBPMS MAP1LC3B PRR11 NUP205 PSRC1 RNF144B ANP32B SKP2 RFC3 SMG9 GRPEL2 CTSV CHEK1 RAD51 DLGAP5 SAPCD2 ALYREF HMMR PRPF4 CCDC138 E2F8 MYO5B CAD NDRG1 CNKSR1 CMTM8 PLK4 HIVEP3 NUP35 FNDC11 FUS DACH1 CDCA4 ST3GAL1 PCP4 HMGB3 FANCM IRF2BPL KANK2 LHX4 SH3RF1 TACC3 E2F7 CDK2 NFATC2IP SUV39H1 STK39 HAUS5 MFSD12 RFC4 DYRK4 ATP1B1 PSIP1 SIL1 ARHGEF3 H3C14 CCNB1 TNPO2 CES4A IRF6 SCNN1G SIPA1L2 RSRP1 SKA3 RBBP8 FOXA1 REPS2 VEGFA NCKAP5L RPGRIP1L BLTP3A KLF9 MCM8 FOXM1 SNRPD1 MMD TMEM38B HERPUD1 JUP RNGTT MASTL GINS3 CARD14 TTF2 SRSF2 HSD17B14 APPL2 HSPB1 NCAPD2 CPEB2 OIP5 NEBL CMC2 ATOSB CDKN2A SUGP2 MYLK2 ATAD3A MCM10 FGF13 LSM2 HASPIN DNA2 CTPS1 MZT1 TYMS NUP50 CEP192 ZNF367 SCIN ZFP36L2 MYL9 CBX5 TDP1 NUP107 AMH KIF2A LIN9 AURKB TEDC1 LIG1 NCAPH PSORS1C1 MCF2L NDC80 CDK1 GFRA1 CASP2 CIT AUNIP DSN1 EVI5L ARHGAP35 ZNF850 TRAIP TNFAIP8 PRSS22 NLRC5 SCMH1 INCENP IQCN YWHAH ACOT7 ATXN1 POLD3 SLC19A1 MKNK2 PIF1 KIAA0586 DEK TP53 PER2 BCL9L CTDSPL2 MCM6 WNT2B TOP3A CENPE MXD4 IL1R1 PHF1 ARHGEF39 ZNF684 ATP7B EFNA1 GRIK1 SLBP CCT3 C5orf34 INPP5J ZNF750 SLC7A5 ERCC6L GPR19 CDT1
